Paper: PMC12777069
Gene lists read by software from the paper's tables and supplementary files (Rummagene). Names were converted to human gene symbols, whatever the organism studied; row order is not kept.

Column: 40001_2025_3461_MOESM3_ESM.xlsx-S3_Appendix-The_results_of_the_SMR_analysis_for_prostate_cancer; 40001_2025_3461_MOESM3_ESM.xlsx-S3_Appendix-Unnamed_2
Genes (57): AP5B1, AQP11, BLTP3A, BNIP2, BORCS7, CDKL3, CFAP58, CFAP68, CFL2, CREB3L4, DIDO1, DPF2, EFCAB12, FAM111A, FAM111B, GGCX, GP9, GTF2A2, HAUS6, HELZ2, HID1, IGF2, IGFBP7, IRF3, KAT5, LNX1, MASP2, MMP24, MMP24OS, NDUFS6, NOSIP, NUF2, OTX1, PBXIP1, PDLIM5, RCCD1, REELD1, RHOD, RIBC2, SEC62, SESN1, SIK2, SKA2, SLC39A1, SLTM, SMC1B, SMG8, SNRPC, SPINDOC, TASOR2, TBPL1, TET2, TMEM154, TRIM8, VAMP8, ZBTB7B, ZNF23
